Paper: PMC4102262
Source: Rummagene, which extracts columns of genes from supplementary tables. Genes are given as human symbols even where the study used another organism, and not in the table's order.

Column: v1.xml-Table_1-Unnamed_2
Genes (9): BST1, DGKQ, GBA1, HLA-DRA, LAMP3, LRRK2, MAPT, SNCA, USP25

Column: v1.xml-Table_2-Unnamed_2
Genes (9): ATP13A2, FBXO7, LRRK2, PARK7, PINK1, PLA2G6, PRKN, SNCA, VPS35
